Source: Rummagene, which extracts columns of genes from supplementary tables. Genes are given as human symbols even where the study used another organism, and not in the table's order.

Genes (19): ABCC1 ABCC2 ACTB ATM ATR CD44 COL1A1 ERCC1 ERCC2 ERCC3 ERCC4 ERCC5 MMP1 MMP13 MMP14 MMP2 MMP3 MMP9 XPA
Column: ijms-26-10540.nxml-Table_2-Target_Name

Paper: PMC12609462
